Paper: PMC12647265
Gene lists read by software from the paper's tables and supplementary files (Rummagene). Names were converted to human gene symbols, whatever the organism studied; row order is not kept.

Column: 428_2025_4067_MOESM1_ESM.docx-0-Supplementary_table_1_Gene_list_for_70-gene_panel
Genes (21): ERBB2 CDK6 EGFR ARAF BARD1 ERCC2 BRIP1 CHEK2 ATM CDKN2A BRCA2 CHEK1 AR BRCA1 AKT1 ALK EZH2 CDK12 BRAF ESR1 CDK4

Column: 428_2025_4067_MOESM1_ESM.docx-0-Supplementary_table_1_Gene_list_for_70-gene_panel_1
Genes (21): MDM2 MTOR FANCL GNAQ FGFR2 NF1 FGFR4 MAP2K2 FGFR3 IDH2 GNA11 FGFR1 KRAS IDH1 FGF19 MET FLI1 KIT KDM6A MAP2K1 HRAS

Column: 428_2025_4067_MOESM1_ESM.docx-0-Supplementary_table_1_Gene_list_for_70-gene_panel_2
Genes (21): PDGFRA RAD51C NTRK3 NRAS RAD51B RAF1 PALB2 RET NTRK2 RAD54L PIK3CA TSC1 RAD51D PTCH1 TSC2 NRG1 PDGFB PTEN ROS1 SMARCB1 NTRK1

Column: 428_2025_4067_MOESM1_ESM.docx-0-Supplementary_table_1_Gene_list_for_70-gene_panel_3
Genes (17): FGFR2 ROS1 FLI1 SMARCB1 ETV6 NRG1 MET NTRK1 FGFR4 ALK NTRK3 RET FGFR3 FGFR1 BRAF PDGFB NTRK2

Column: 428_2025_4067_MOESM1_ESM.docx-0-Supplementary_table_1_Gene_list_for_70-gene_panel_4
Genes (6): UGT1A1 BCL2L11 DPYD CYP2C19 G6PD TPMT
